Gene lists read by software from the paper's tables and supplementary files (Rummagene). Names were converted to human gene symbols, whatever the organism studied; row order is not kept.

Genes (2141): A1BG, AACS, ABAT, ABCA13, ABCA3, ABCA5, ABCA9, ABCB1, ABCB10, ABCB7, ABCC1, ABCC11, ABCC12, ABCC4, ABCC6, ABCC8, ABCD4, ABHD8, ABL2, ABLIM1, ABLIM2, ABLIM3, ABR, ABTB2, ACAA1, ACACA, ACAP1, ACAT2, ACCS, ACCSL, ACE, ACOT6, ACOX2, ACOX3, ACSF3, ACSL6, ACSS1, ACTN2, ADAM12, ADAMTS10, ADAMTS14, ADAMTS15, ADAMTS16, ADAMTS17, ADAMTS18, ADAMTS2, ADAP1, ADAP2, ADARB2, ADCK1, ADCY1, ADCY2, ADCYAP1R1, ADGRA1, ADGRB1, ADGRB3, ADGRD1, ADGRE3, ADGRE5, ADGRF5, ADGRG1, ADGRG3, ADGRL3, ADORA1, ADORA2B, AEBP1, AFAP1, AFAP1L2, AFDN, AFF2, AFG2A, AGAP3, AGBL1, AHCY, AHCYL2, AHI1, AHRR, AJUBA, AK7, AKAP1, AKAP13, AKAP6, AKAP8, AKAP8L, AKT2, ALAS2, ALDH16A1, ALDH1A3, ALDH1L1, ALDH3A1, ALDH5A1, ALOX12, ALOX12B, ALOX15, ALOX5, ALPK2, ALPK3, ALX4, AMBRA1, AMIGO3, AMPD3, AMZ1, ANK1, ANK2, ANK3, ANKDD1B, ANKFN1, ANKIB1, ANKK1, ANKRD11, ANKRD13A, ANKRD2, ANKRD6, ANKRD65, ANKS1A, ANO1, ANO10, ANO3, ANO8, ANO9, ANOS1, ANP32A, ANP32D, ANTXR2, ANTXRL, ANXA11, ANXA13, ANXA6, AOC1, AOC2, AOC3, AP1B1, AP1G2, AP2A1, AP3D1, APBA2, APBB1, APBB1IP, APBB2, APCDD1, APOO, AQP1, ARAP1, ARAP2, ARFIP1, ARHGAP10, ARHGAP19, ARHGAP22, ARHGAP23, ARHGAP35, ARHGAP4, ARHGEF10, ARHGEF12, ARHGEF15, ARHGEF16, ARHGEF17, ARHGEF18, ARHGEF7, ARID3A, ARID3B, ARL2, ARMC6, ARNT2, ARPC1A, ARRB1, ARSG, ARSK, ART1, ASB2, ASCC2, ASCC3, ASIP, ASMT, ASMTL, ASPG, ASPSCR1, ASRGL1, ASTN1, ATG2A, ATG7, ATL1, ATM, ATP10A, ATP10B, ATP10D, ATP11A, ATP12A, ATP1A3, ATP2A1, ATP2B2, ATP2B4, ATP2C2, ATP5MJ, ATP6AP2, ATP6V0A4, ATP6V0D1, ATP6V1H, ATP8A2, ATP8B3, ATP9B, ATRIP, ATRNL1, AVPR1B, AXIN1, AXL, B3GNT4, B3GNT8, B4GALNT4, BACH2, BAG3, BAHCC1, BAIAP3, BANP, BARX2, BCAP31, BCAR1, BCKDHA, BCKDHB, BCL11B, BCL2, BCL2L1, BCOR, BCR, BDH2, BGN, BHLHE23, BICRA, BLM, BMAL1, BMERB1, BMP6, BMP7, BMPR1A, BMX, BOD1, BOD1L2, BPIFA3, BPIFB2, BPIFB4, BRF1, BRI3BP, BRPF3, C16orf96, C19orf47, C1QTNF12, C2CD2L, C3, C5AR1, C8orf34, CA13, CABIN1, CABP2, CABP7, CACNA1D, CACNA1E, CACNA1F, CACNA1H, CACNA1S, CACNA2D3, CADM1, CALCB, CALML4, CALY, CAMK2B, CAMK2G, CAMKK1, CAMP, CAMSAP2, CAMTA1, CAMTA2, CANT1, CAPN12, CAPN2, CAPN5, CAPN8, CARD11, CARM1, CARMIL2, CARMIL3, CARS1, CASKIN1, CATSPERG, CAVIN3, CBARP, CBFA2T3, CC2D2A, CCBE1, CCDC102A, CCDC12, CCDC13, CCDC157, CCDC182, CCDC197, CCDC33, CCDC63, CCDC73, CCDC83, CCHCR1, CCL25, CCN3, CCNJL, CCS, CCSER1, CD6, CD74, CD79B, CD81, CD82, CD83, CD93, CDC37, CDC42BPB, CDH11, CDH12, CDH13, CDH15, CDH17, CDH20, CDH23, CDH24, CDH4, CDH5, CDH7, CDH8, CDHR1, CDHR2, CDIP1, CDK1, CDK14, CDKAL1, CDX1, CDYL, CDYL2, CELF2, CELF4, CELF5, CELF6, CENPB, CEP104, CEP162, CEP164, CEP192, CEP250, CEP43, CERS4, CES3, CES4A, CFAP46, CFAP53, CFB, CFTR, CHCHD3, CHD3, CHD5, CHD6, CHD7, CHDH, CHERP, CHGA, CHKA, CHMP2A, CHRNA10, CHRNA7, CHRNB3, CHRNE, CHST9, CIB2, CIT, CKM, CLCN4, CLCN6, CLCN7, CLDN15, CLIC5, CLIP2, CLK3, CLNK, CLSTN1, CLUH, CMIP, CMTM5, CNIH2, CNN1, CNNM1, CNTN3, CNTN4, CNTN5, CNTNAP1, COBL, COG4, COG7, COL10A1, COL13A1, COL14A1, COL20A1, COL26A1, COL4A2, COL5A3, COLEC12, COPE, COQ8A, CORO2B, CORO7, CORO7-PAM16, COX10, COX17, COX6A2, COX6B2, CPA6, CPAMD8, CPLX1, CPNE2, CPNE5, CPNE6, CPNE7, CPQ, CPT1A, CRAMP1, CREB3L1, CREBBP, CRHR1, CRHR2, CRKL, CRLF1, CRTAC1, CRTAP, CRTC1, CRTC3, CRYGN, CRYL1, CSF1R, CSF2, CSF2RA, CSGALNACT1, CSMD3, CSNK1G2, CSPG4, CTBP2, CTIF, CTNNA3, CTNND2, CTRB1, CTRB2, CTSG, CTSH, CTTN, CTU2, CUEDC1, CUL1, CUL9, CUTC, CUX1, CXCL14, CYP11A1, CYP19A1, CYP24A1, CYP26C1, CYP3A4, CYP3A43, CYP3A5, CYP3A7, CYP3A7-CYP3A51P, CYP4F2, CYP4F22, CYP4F3, CYTH1, DACH2, DAGLA, DALRD3, DAPK2, DAZAP1, DBN1, DBNDD1, DBNL, DCAF13, DCC, DCHS1, DCPS, DCTN5, DCXR, DDB1, DDC, DECR2, DEF6, DEF8, DEFB103A, DEFB103B, DENND2B, DENND3, DEPDC5, DEUP1, DGCR2, DGKB, DGKE, DHFR, DHFR2, DHODH, DHRS12, DHRS13, DHRS7B, DHX37, DIAPH2, DIAPH3, DIPK2B, DISC1, DISP1, DISP3, DKK3, DLG5, DLGAP1, DLGAP2, DLGAP4, DLL3, DLX4, DNAAF11, DNAH1, DNAH17, DNAH2, DNAH3, DNAH5, DNAH9, DNAI2, DNAJB1, DNAJB12, DNAJC11, DNM2, DNMT1, DNMT3B, DOC2B, DOCK1, DOCK2, DOCK6, DOCK9, DOK3, DOK5, DOK7, DOT1L, DPEP2, DPEP3, DPF3, DPP9, DPY19L2, DPY19L3, DRC11L, DRC3, DRD2, DRD5, DRGX, DSCAML1, DST, DTX1, DTX4, DUOX1, DUOX2, DUSP22, DUSP5, DYNC1H1, DYNC2H1, E2F4, E4F1, EARS2, EBF3, EBF4, ECI1, EDC4, EEF2, EEFSEC, EEPD1, EFCAB11, EFCAB3, EFCAB8, EFHC1, EFNA5, EGFL6, EGFR, EHBP1L1, EHD2, EHD4, EIF3B, EIF4H, ELF4, ELF5, ELFN1, ELP2, EMILIN2, EML1, EML5, EN2, ENOX1, ENOX2, ENPP2, ENPP6, EP400, EPHB4, EPM2A, EPN2, EPS8L2, ERBB2, ERCC6, ERN1, ERN2, ERVW-1, ESAM, ESPN, ESR2, ESRRB, ESRRG, ESYT2, EVC, EVC2, EVL, EVPL, EXD2, EXOC3L1, EXOC3L4, EXOC6, EXT1, EXT2, EZR, F10, F13A1, FA2H, FAAP100, FADS3, FAM117A, FAM135B, FAM161B, FAM193A, FAM222A, FAM50A, FAM81B, FAN1, FARP1, FARS2, FAT3, FBLIM1, FBN1, FBN2, FBN3, FBRS, FBRSL1, FBXL12, FBXL17, FBXL18, FBXO24, FBXO27, FBXW4, FDXR, FER, FER1L6, FES, FGD1, FGD5, FGF18, FGFR1, FGFR2, FHDC1, FHL1, FHOD3, FIBP, FICD, FLI1, FLII, FLNC, FLOT2, FLT4, FLVCR2, FMN2, FMO4, FN3K, FNDC1, FNDC8, FNIP2, FOXA1, FOXJ1, FOXK1, FOXN1, FOXN4, FRMPD2, FRMPD3, FRY, FSCN3, FSD1, FSD2, FSTL4, FTH1, FURIN, FXYD6, FZD2, FZR1, G2E3, GABRA2, GABRB2, GABRG3, GADD45B, GAK, GALNT16, GALNT2, GALR1, GALR2, GALR3, GAS2L2, GAS6, GAS7, GATAD2A, GBX1, GCH1, GCK, GCN1, GDAP1L1, GDF10, GDF6, GDPD4, GDPD5, GFER, GHRHR, GIMAP4, GIMAP6, GINS2, GK, GK3, GLA, GLB1L2, GLCE, GLG1, GLP1R, GMDS, GMIP, GNA12, GNA15, GNAS, GNB2, GNMT, GOLM2, GOT1L1, GPATCH8, GPC3, GPC5, GPI, GPR151, GPR26, GPR37, GPRC5B, GRAMD1B, GRAMD2A, GRAP, GRAPL, GRB10, GRIA1, GRIA2, GRID1, GRID2IP, GRIK2, GRIK4, GRK1, GRK4, GRK5, GRM1, GRPEL1, GSE1, GSTZ1, GTF2A1, GTF3A, GUCA1A, GUCY1A2, GUCY2D, GXYLT2, GYS1, H1-2, H6PD, HACL2, HBA1, HBA2, HCFC1, HCN4, HDAC5, HDAC6, HDHD2, HEATR4, HECW1, HEPACAM, HEPH, HES5, HIC2, HIPK4, HIRA, HK1, HK3, HLF, HLX, HM13, HMCN1, HMGA1, HMGCLL1, HNF1A, HNF4A, HNRNPL, HOGA1, HOMER3, HOOK2, HPN, HPSE, HRH3, HS3ST3B1, HSD11B2, HSD17B14, HSD17B2, HSFX3, HSFX4, HSPA8, HSPBP1, HTR3A, HTRA1, HTRA4, HTT, HUWE1, HYAL2, ICAM2, IDH2, IDS, IFI27L2, IFI30, IFITM1, IFITM2, IFITM3, IFITM5, IFT122, IFT140, IGF1R, IGF2, IGFN1, IGLON5, IGSF9B, IKBKB, IKBKE, IKZF1, IKZF5, IL12RB1, IL16, IL21R, IL27, IL34, INF2, ING3, INSIG1, INSR, INTS1, IP6K3, IQCE, IQCM, IQSEC2, IRAK1, IRF2BP1, IRF4, IRX5, ISCU, ISLR, ISYNA1, ITGA11, ITGAD, ITGAL, ITGB4, ITIH1, ITIH4, ITPK1, ITPKB, ITPR3, JADE1, JAG1, JDP2, JHY, KANK2, KAT5, KAT6A, KATNAL2, KATNB1, KBTBD12, KBTBD13, KCNB1, KCNC1, KCNG2, KCNH4, KCNH5, KCNIP4, KCNJ12, KCNJ18, KCNK10, KCNK5, KCNMA1, KCNN1, KCNQ1, KCNQ2, KCP, KCTD1, KCTD10, KCTD11, KDM2B, KDM4B, KEAP1, KHDRBS2, KHSRP, KIAA0586, KIF18B, KIF19, KIF6, KIF7, KIF9, KIFC1, KIFC3, KIN, KIRREL2, KIRREL3, KL, KLB, KLC1, KLF12, KLF13, KLHDC8A, KLHL1, KLHL12, KLHL14, KLHL17, KLHL22, KLHL34, KLK1, KMT2B, KMT2C, KNDC1, KRABD3, KRI1, KRT15, KRT17, KSR2, L3MBTL1, LAMA2, LAMA3, LAMA5, LAMB3, LAMP5, LAP3, LARS1, LASP1, LBP, LCAT, LCP2, LDB3, LDHD, LDLRAD4, LETM1, LFNG, LGALS13, LGALS14, LGALS16, LGMN, LGR6, LHFPL4, LHFPL6, LHX4, LIG1, LIG3, LIMD1, LIMK2, LINC02210-CRHR1, LINGO3, LIPC, LLGL1, LLGL2, LMBRD1, LMNTD2, LMO1, LMO7, LMOD1, LMTK2, LNX1, LONP1, LOXHD1, LOXL1, LOXL4, LPCAT1, LPCAT2, LPCAT4, LPO, LRBA, LRCH4, LRFN2, LRFN5, LRIG1, LRP4, LRP5, LRPAP1, LRRC20, LRRC27, LRRC45, LRRC72, LRRC75A, LRRK1, LTBP2, LY6H, LYL1, LYNX1, MACROD1, MACROH2A1, MAD1L1, MAFG, MAG, MAGEA11, MAGEA12, MAGEA2, MAGEA2B, MAGEA3, MAGEA4, MAGEA6, MAGEA8, MAGEA9, MAGEA9B, MAGEB1, MAGEB17, MAGEB2, MAGEB4, MAGEB6, MAGEB6B, MAGEC1, MAGEC2, MAGEC3, MAGEE1, MAGI2, MALT1, MAML1, MAMLD1, MAN1A1, MAN2A2, MAN2B2, MANBA, MAOA, MAP2K5, MAP3K14, MAP3K15, MAP4, MAP7D2, MAPK1, MAPK4, MAPK8IP1, MAPK8IP3, MAPKAPK3, MAPKBP1, MAPRE2, MAPT, MARCHF3, MARCHF8, MARF1, MAT1A, MATN2, MAX, MBD1, MBTD1, MCC, MCF2, MCM2, MCM7, MCTP1, MCUB, MDGA1, MDN1, ME3, MED16, MED24, MED30, MED31, MEF2A, MEGF10, MEGF11, MEGF6, MEGF8, MEIG1, MESP2, MFGE8, MFHAS1, MFSD12, MGAM2, MGLL, MGMT, MIDEAS, MINK1, MIPEP, MKRN2, MKRN3, MLLT1, MLLT6, MLX, MLXIPL, MMAA, MMP14, MMP15, MMP17, MMP2, MMP24, MMRN2, MN1, MOCOS, MOGAT2, MOGAT3, MPHOSPH6, MPP2, MPRIP, MPV17L2, MRC2, MROH1, MROH5, MRPL22, MRPL23, MRPL28, MRPL38, MRPS5, MS4A10, MSH3, MSI1, MSI2, MST1R, MTCL2, MTMR1, MTMR14, MTMR3, MTRR, MTSS1, MTUS2, MUC16, MXRA5, MYADML2, MYBPC2, MYBPC3, MYD88, MYH11, MYH14, MYH3, MYH7, MYH7B, MYL10, MYLK2, MYLK3, MYLK4, MYO10, MYO15A, MYO15B, MYO16, MYO18A, MYO18B, MYO19, MYO1D, MYO1F, MYO3A, MYO5C, MYO7A, MYO9B, MYOG, MYOM1, MYOM2, MYRIP, MYT1, NAA38, NAALADL1, NACC1, NADSYN1, NALF2, NAP1L4, NCAM1, NCAN, NCAPD3, NCAPG2, NCLN, NCOR1, NDST1, NDUFC2, NDUFC2-KCTD14, NDUFS8, NEBL, NECAB2, NECAB3, NECTIN1, NECTIN2, NEDD4, NEDD4L, NEK10, NEK5, NEK7, NEURL1, NEURL1B, NFASC, NFATC1, NFATC2, NFATC4, NFIX, NGB, NHERF1, NID2, NINL, NKX1-2, NKX6-3, NLGN4X, NLGN4Y, NLN, NLRC5, NLRP1, NMNAT2, NMRK2, NMT1, NOL3, NOP14, NOS1, NOS2, NOS3, NOSIP, NOTCH3, NOX5, NPAS3, NPEPL1, NPHP4, NPLOC4, NPRL3, NPTN, NPTX1, NQO2, NR2C2, NR2E1, NR2F6, NR5A2, NRAP, NRDE2, NRG2, NRXN2, NRXN3, NSD2, NSD3, NSG1, NSRP1, NSUN7, NT5DC1, NTHL1, NTRK3, NTSR1, NUBP1, NUDCD3, NWD2, NXN, NXNL1, OGDH, OLA1, OLFM2, ONECUT2, OPRL1, OR10C1, OR12D1, OR1D2, OR2I1, OR2J1, OR2J2, OR2J3, OR2M4, OR4A47, OR4C12, OR52I1, OR52I2, OR5AL1, OR8D2, OR9I1, OSR2, OTOG, OTUD7A, OVOL1, P2RX3, P4HA2, P4HTM, PABPC1L, PACC1, PAK5, PAK6, PALD1, PALM, PANK4, PAQR5, PARD6G, PARP1, PARP3, PASD1, PATZ1, PAX6, PC, PCBD1, PCCA, PCDH15, PCDH19, PCDH20, PCDHA11, PCDHA5, PCDHGC3, PCGF2, PCLO, PCNX2, PCNX3, PCOLCE, PCSK1, PCSK6, PCTP, PDCD6IP, PDE10A, PDE4A, PDE4C, PDE6A, PDE6B, PDE6G, PDE8A, PDGFA, PDGFRB, PDIA4, PDLIM1, PDLIM4, PDPK1, PDSS1, PDXK, PECAM1, PEDS1-UBE2V1, PEPD, PEX1, PEX11G, PEX14, PEX7, PFAS, PFKFB1, PFKFB3, PFKFB4, PGA3, PGA4, PGA5, PGC, PGLYRP2, PHACTR1, PHF1, PHF7, PHF8, PHKA1, PHKG1, PHKG2, PHLDB1, PHLPP1, PHRF1, PHYKPL, PI16, PI4KA, PIAS4, PIDD1, PIEZO2, PIF1, PIGG, PIK3C2B, PIN1, PINLYP, PISD, PITPNA, PITPNM1, PITPNM2, PITPNM3, PITRM1, PKD1, PKD1L2, PKN1, PKNOX2, PLA2G3, PLA2G4D, PLA2G4E, PLAT, PLCB2, PLCB3, PLCD3, PLCE1, PLCG1, PLCG2, PLCH2, PLCXD3, PLD5, PLD6, PLEC, PLEKHA6, PLEKHB1, PLEKHD1, PLEKHF1, PLEKHG4, PLEKHJ1, PLEKHM1, PLIN5, PLK5, PLOD1, PLPP5, PLXNA1, PLXNA2, PLXNA4, PLXNB1, PLXNB3, PLXND1, PMM2, PNPO, POC1A, POFUT3, POLA2, POLG, POLN, POLR2A, POLR2G, POLR3E, POLRMT, POP4, POU3F1, PPA1, PPARD, PPCDC, PPFIA1, PPFIBP2, PPIC, PPIF, PPIP5K1, PPM1D, PPM1M, PPP1R14A, PPP1R14B, PPP1R27, PPP1R37, PPP1R3F, PPP2R1A, PPP2R1B, PPP2R2C, PPP6R1, PRAF2, PRAG1, PRDM11, PRDM16, PRDM5, PRDM6, PRDM8, PRDX2, PREX1, PREX2, PRICKLE3, PRICKLE4, PRIM2, PRKCA, PRKCB, PRKCD, PRKD1, PRKDC, PRKN, PRKX, PRODH, PROM1, PRPF8, PRPS1, PRR12, PRSS8, PSD, PSD3, PSMB10, PSMB8, PSMD10, PSMD11, PSMG4, PSTPIP1, PTCHD1, PTDSS1, PTGER1, PTGIS, PTH1R, PTK2, PTK7, PTP4A3, PTPN1, PTPN13, PTPN14, PTPN21, PTPRCAP, PTPRJ, PTPRM, PTPRN2, PTPRS, PTPRT, PTTG1, PTTG2, PURA, PWWP3A, PXMP2, PXN, PYGB, PYGM, QRICH2, RAB11B, RAB11FIP3, RAB11FIP4, RAB1B, RAB20, RAB37, RAB3C, RAB40C, RABGAP1L, RABGGTB, RABIF, RAC3, RAD18, RAD51D, RADIL, RAET1G, RAET1L, RALGAPA1, RALGAPA2, RAMP2, RAP1GAP2, RAP2C, RARB, RARRES2, RASA4, RASA4B, RASAL1, RASAL3, RASGEF1B, RASGEF1C, RASGRF1, RASGRP1, RASGRP2, RASL12, RASSF7, RBM10, RBM14, RBM19, RBM20, RBM33, RBM46, RBMS3, RBPMS2, RECQL5, REM1, RFX1, RGL3, RGMA, RGS12, RGS6, RGS7, RGS9, RHBDF1, RHBDL3, RHCG, RILPL1, RIMBP2, RIN1, RIN2, RIN3, RIPK1, RIPOR2, RITA1, RNASEH2B, RNASET2, RNF10, RNF123, RNF14, RNF166, RNF180, RNF32, RNF4, RNF44, RNH1, RP2, RPH3A, RPH3AL, RPLP2, RPP30, RPS29, RPS6KA2, RPS6KA4, RPS6KL1, RPS9, RPTOR, RRAGD, RRBP1, RREB1, RRP12, RTEL1, RTF2, RTN4R, RTN4RL1, RUBCNL, RUNX1T1, RUVBL1, RXFP1, RYR1, S100A13, SACK1G, SAFB, SAFB2, SALL2, SAMD3, SAMD4A, SAP30BP, SART3, SASH3, SBK2, SCAF1, SCAMP2, SCAP, SCARB1, SCEL, SCFD1, SCFD2, SCGB1A1, SCLT1, SCML4, SCNN1B, SDK1, SDK2, SEBOX, SEC14L3, SEC24B, SEMA3E, SEMA3G, SEMA4B, SEMA5A, SEPTIN11, SEPTIN4, SEPTIN8, SEPTIN9, SERPINA6, SERPINB1, SERPINB6, SETBP1, SETD1B, SETD3, SF1, SF3A1, SFXN4, SGSM2, SGTA, SH2B2, SH2B3, SH2D3A, SH3KBP1, SH3PXD2A, SH3PXD2B, SH3TC1, SHANK1, SHANK2, SHMT1, SHOC2, SHROOM2, SHROOM3, SHROOM4, SHTN1, SI, SIGIRR, SIGLEC15, SIL1, SIM1, SIN3B, SIPA1, SIPA1L1, SIPA1L2, SIPA1L3, SIRPA, SIRPB1, SIRPG, SKAP1, SKI, SLC10A1, SLC10A2, SLC10A5, SLC12A3, SLC12A5, SLC13A3, SLC13A5, SLC14A2, SLC15A3, SLC17A9, SLC18A2, SLC1A5, SLC22A11, SLC22A23, SLC24A4, SLC25A13, SLC26A6, SLC26A9, SLC27A1, SLC29A4, SLC2A11, SLC2A9, SLC35F3, SLC37A4, SLC38A8, SLC39A11, SLC39A8, SLC41A3, SLC43A1, SLC43A2, SLC44A2, SLC45A3, SLC45A4, SLC47A1, SLC4A11, SLC4A2, SLC5A10, SLC5A2, SLC60A1, SLC66A2, SLC67A1, SLC6A1, SLC6A11, SLC6A19, SLC6A2, SLC6A20, SLC6A3, SLC6A6, SLC6A7, SLC7A1, SLC7A8, SLC8A2, SLC8A3, SLC9A3, SLC9B1, SLC9C2, SLCO3A1, SLFN12, SLFN12L, SLFN14, SLIT1, SLMAP, SMAD3, SMAD5, SMAD6, SMARCA4, SMARCD3, SMG9, SMOC1, SMOC2, SMPD1, SMPDL3A, SMURF1, SNAP29, SNCAIP, SNX29, SNX31, SNX33, SNX8, SOBP, SOD1, SORL1, SOST, SOWAHB, SOX13, SOX6, SPACDR, SPAG7, SPATA13, SPATA17, SPECC1L, SPEN, SPG7, SPHK1, SPI1, SPIB, SPIDR, SPINT1, SPMIP5, SPMIP8, SPOCK1, SPOCK2, SPPL3, SPTB, SPTBN4, SPTBN5, SRCIN1, SRGAP2, SRGAP2B, SRGAP2C, SRGAP3, SRL, SRP68, SRSF2, SRSF8, SRSF9, SSH3, SSUH2, ST3GAL1, ST3GAL2, STAC2, STARD10, STARD3, STAT3, STAT5A, STK10, STK11, STK24, STK3, STK32B, STK33, STK4, STPG2, STRN4, STX1A, SUFU, SUGP1, SULF2, SUSD4, SV2B, SV2C, SVIL, SVOP, SYNDIG1, SYNE3, SYNGR3, SYNJ2, SYNPO2, SYT17, SYT3, SYT9, SYTL3, TACC1, TACC2, TAF6L, TAMM41, TAPBP, TAPT1, TAX1BP3, TBC1D1, TBC1D10C, TBC1D4, TBC1D9B, TBCD, TBL3, TBPL2, TBX21, TBX4, TBX6, TCAP, TCERG1L, TCF25, TCN2, TDP1, TDP2, TDRD6, TDRD9, TEAD3, TECPR2, TECRL, TEKT4, TENM1, TENM2, TENM4, TEX9, TFDP1, TFIP11, TFR2, TG, TGFBR2, TGIF2, TGM2, TGM5, TGM6, TGM7, THAP3, THBS2, THBS4, THEM6, THOC3, THSD7A, THYN1, TIMM29, TINAG, TIPIN, TIRAP, TJP1, TJP3, TK1, TKTL1, TLCD1, TLCD2, TLE3, TLE6, TLE7, TM9SF3, TMCC2, TMEM164, TMEM235, TMEM239, TMEM255B, TMEM63C, TMEM9, TMEM91, TMOD3, TMPRSS13, TMPRSS5, TMPRSS9, TMTC4, TNFAIP2, TNFAIP3, TNFRSF18, TNFRSF19, TNFRSF8, TNIP1, TNN, TNNC2, TNNI3, TNNT1, TNNT3, TNP2, TNPO2, TNS3, TOMM34, TOMM40, TOP1, TOP2A, TP73, TPCN1, TPCN2, TPD52L2, TPK1, TPPP, TRADD, TRAF3, TRAF3IP3, TRAF5, TRAF7, TRAM2, TRAP1, TRIL, TRIM11, TRIM2, TRIM29, TRIM36, TRIM37, TRIM47, TRIM67, TRIM7, TRIM71, TRIM72, TRIM9, TRIP10, TRMT44, TRPC5, TRPC7, TRPM1, TRPM5, TRPV3, TRPV4, TRPV6, TRRAP, TSC2, TSC22D3, TSEN54, TSHR, TSNARE1, TSPAN13, TSPAN14, TSPAN33, TSPY1, TSPY10, TSPY2, TSPY3, TSPY4, TSPY8, TSPY9, TSPYL2, TSR1, TTC21A, TTC23L, TTC28, TTC29, TTC7B, TTLL6, TUB, TUBA3E, TUBGCP2, TUBGCP3, TUSC3, TVP23C, TWNK, TXLNB, TXLNG, TXNRD2, TYK2, UBA2, UBE2D3, UBE2E1, UBE3B, UBOX5, UGT2A3, UHRF1, ULBP1, ULBP2, ULBP3, ULK1, ULK3, ULK4, UNC13A, UNC5A, UNC5B, UNKL, UPB1, UPF1, UPK1A, UPK2, UPP1, UQCRC1, URB2, UROC1, UROS, USH1C, USH1G, USH2A, USP12, USP2, USP31, USP7, VAC14, VARS1, VASH2, VAT1L, VDAC1, VEGFA, VILL, VIPR2, VPREB1, VPS13B, VPS41, VPS50, VPS53, VPS9D1, VSIR, VSTM2L, VTI1A, VWA2, VWA8, WASF3, WBP2, WBP4, WDFY4, WDR1, WDR13, WDR20, WDR24, WDR25, WDR27, WDR48, WDR7, WDR70, WDR81, WDR86, WFIKKN2, WIZ, WNK3, WNK4, WNT11, WNT3, WRN, WSCD2, WTIP, WWC2, WWOX, WWP2, XAB2, XBP1, XKR5, XPNPEP1, XPNPEP2, XRRA1, XYLB, XYLT1, YIPF2, YWHAB, ZBP1, ZBTB17, ZBTB3, ZBTB4, ZBTB46, ZBTB48, ZBTB7A, ZBTB7C, ZC3H12D, ZC3H3, ZCCHC24, ZDHHC11, ZDHHC11B, ZDHHC3, ZDHHC5, ZFAND3, ZFAT, ZFHX3, ZFP1, ZFP28, ZFP64, ZFP92, ZFPM1, ZFR2, ZFTA, ZMAT4, ZMIZ1, ZMIZ2, ZMYM2, ZMYND8, ZNF133, ZNF135, ZNF185, ZNF205, ZNF236, ZNF276, ZNF335, ZNF341, ZNF385C, ZNF385D, ZNF398, ZNF423, ZNF438, ZNF467, ZNF469, ZNF511, ZNF532, ZNF536, ZNF541, ZNF548, ZNF577, ZNF583, ZNF607, ZNF667, ZNF689, ZNF7, ZNF710, ZNF711, ZNF746, ZNF76, ZNF772, ZNF8, ZNF808, ZNF831, ZNF839, ZNF862, ZPBP, ZPBP2, ZPR1, ZSCAN12, ZSWIM4, ZXDC
Column: Table_2.XLSX-Gene_references-Gene_name
Caption: than 0.05, we identified 39 DMPs, 15 of which were hypermethylated and 24 hypomethylated (**Supplementary Table S7**)  Click here for additional data file

Genes (12): CAPN1, CCDC71L, CLEC4E, FRMD3, GATA5, GSTA4, KCNK4, LTBP2, NARS1, RHAG, SNCG, WSCD2
Column: Table_1.XLSX-Hoja_1-Genesymbol
Caption: DMRs between scrapie and control tissues, from which 4,630 were hypermethylated and 4,277 hypomethylated (**Supplementary Table S6**)  Click here for additional data file

Genes (9): CAPN1, GATA5, GSTA4, KCNK4, LTBP2, NARS1, PLCL2, RHAG, WSCD2
Column: Table_6.XLSX-Gene_References-Gene_name
Caption: DMRs appeared enriched in calcium signaling, circadian entrainment, and cAMP signaling pathways (Figure 5B, **Supplementary Table S11**)  Click here for additional data file

Paper: PMC8888973 (part 4 of 4)
